Paper: PMC12789058
Gene lists read by software from the paper's tables and supplementary files (Rummagene). Names were converted to human gene symbols, whatever the organism studied; row order is not kept.

Column: 41467_2025_66222_MOESM6_ESM.xlsx-Fig_1j-Genes
Genes (17): VAV1 PTPRC CX3CR1 TNFRSF1A MSN VIM PDPN PROS1 PLCG2 OSMR PSMB8 TCIRG1 PTPN6 NCF1 APOE TGFBR1 AXL
